Paper: PMC2636852
Gene lists read by software from the paper's tables and supplementary files (Rummagene). Names were converted to human gene symbols, whatever the organism studied; row order is not kept.

Column: NIHMS76747-supplement-7.xls-Supplementary_Table_1-Unnamed_3
Genes (144): ADD3 ANLN ARL6IP1 ASPM ATAD2 AURKA B3GNT3 BCL2L12 BIK BIRC5 BLM BRCA1 BTN3A2 BUB1 CCNA1 CCNA2 CCNB1 CCNB2 CDC20 CDC25B CDC6 CDC7 CDCA2 CDCA5 CDCA7 CDCA8 CDKN3 CDT1 CENPE CENPF CENPN CENPQ CENPU CEP55 CHAF1A CHAF1B CHRD CHTF18 CIT CKS1B CKS2 CLMN CPAP DEPDC1B DLGAP5 DSCAM DSCC1 DSN1 DTYMK ECT2 EPOR ESPL1 EXO1 F2R FANCD2 FANCG FANCM FBXO5 FEN1 GGH GINS2 GLA H2AZ1 HASPIN HMGB2 HMGB3 HMMR IFI27L1 IL27RA KCNMB4 KIF11 KIF15 KIF18A KIF20A KIF20B KIF23 KIF2C KNSTRN KNTC1 KPNA2 LAMA3 LIN9 MAD2L1 MCM2 MCM3 MCM4 MELK MELTF MND1 MTFR2 MYBL2 NCAPG2 NCAPH NDC80 NMB NUDT1 NUSAP1 OAS3 OIP5 ORC6 PARP4 PASK PBK PBX4 PIF1 PIGK PKMYT1 PLK1 POLQ PPP2R3B PRC1 RACGAP1 RAD51 RAD51AP1 RAD54L RASL11B RECQL4 RFC3 RFC4 RPL39L RRM2 SACK1D SEMA3B SKA3 SMC4 SPAG5 SRPX2 STMN1 TCOF1 TFPI2 THEMIS2 TIMELESS TK1 TM4SF1 TOP2A TOX2 TPX2 TROAP TTK UBE2C UBE2T VRK1 WDHD1 ZWINT
